Gene lists read by software from the paper's tables and supplementary files (Rummagene). Names were converted to human gene symbols, whatever the organism studied; row order is not kept.

Genes (202): ABCB10, ABCC5, ABO, ACE, ACSL1, ADAMTS9, ADCY5, AKAP6, ANK1, ANKH, ANKRD55, AOC1, AP3S2, ARL15, ATP2A1, BCAR1, BCL11A, BEND3, BNIPL, BOP1, BPTF, CACNA2D3, CCND1, CCND2, CDKAL1, CDKN1B, CEBPB, CELF1, CENPW, CEP68, CLEC14A, CMIP, COMMD9, CRHR2, CRY2, CTTNBP2, CYRIA, CYTIP, DGKB, DMGDH, DSTYK, DTNB, EP300, ETS1, EYA2, FAF1, FAM13A, FAM234A, FARSA, FBRSL1, FBXL13, FOCAD, FTO, GCK, GCKR, GIPR, GLI2, GLIS3, GLP2R, GNAS, GNG4, GNPDA2, GPSM1, GRP, HAUS6, HLA-C, HMG20A, HMGA2, HMGB1, HNF1A, HNF1B, HNF4A, HSD17B12, HTT, IFT38, IGF2BP2, IGF2BP3, INSR, IRS1, IRS2, ITGA1, ITPR2, JADE2, JAZF1, KCNQ1, KIF9, KL, KLF14, KLHL42, KSR2, LAMA1, LCORL, LINGO2, LPL, LPP, LRFN2, LTK, LYPLAL1, MACF1, MAEA, MAP2K5, MAP2K7, MAP3K11, MARK3, MBNL1, MC4R, MLX, MNX1, MPHOSPH9, MRPS30, MSRA, MTCL3, MTNR1B, NEUROG3, NF1, NFAT5, NKX2-2, NOTCH2, NRXN3, ONECUT1, PABPC4L, PAM, PATJ, PCDH17, PCGF3, PDE3B, PDGFC, PDHX, PEPD, PIM3, PLEKHA1, PNPLA3, POC5, PPARG, PPP4R3A, PRC1, PROX1, PSMD6, PTGFRN, PTPN9, PURG, QKI, QSER1, RAI1, RALY, RASA1, RASGRP1, RBM6, RBMS1, RELN, RFT1, RNF6, ROBO2, RREB1, SEC16B, SHQ1, SLC12A8, SLC22A3, SLC2A2, SLC30A8, SLC35D3, SLC7A7, SLC9B1, SMARCAD1, SPG7, SPRY2, SRGAP2, ST6GAL1, TCF12, TCF4, TCF7L2, TFAP2B, THADA, TLCD3B, TLE1, TLE4, TM6SF2, TMCC1, TMEM154, TMEM18, TP53INP1, TRHR, TSC22D2, TSHZ2, TTLL6, UBAP2, UBE2E2, UHRF1, USP3, USP44, USP46, VEGFA, WDR7, WFS1, WSCD2, XKR6, YWHAH, ZBED3, ZC3H4, ZMIZ1, ZNF169, ZZEF1
Column: 40246_2022_406_MOESM3_ESM.xlsx-SG_T2D_Replicate_Mahajan-Supplementary_Material_X_Summary_statistics_for_known_D2T_GWS_signals_in_our_dataset
Caption: variants showing identical effect direction to previously reported genome-significant findings in Europeans (Additional file **3**)  Additional file 3. Summary statistics for known D2T GWS signals in our dataset

Genes (247): ABHD17C, ACBD4, ACE, ACOX1, ADCY3, ADO, ADORA1, ADRB1, AGT, AKAP13, AKR1B10, AMPD3, ANO1, APOLD1, ARHGAP15, ARHGAP24, ARHGAP29, ARHGAP42, ARHGEF25, ATAD5, ATP2B1, AUTS2, BANK1, BCAR3, BCAS3, BCL2, BDNF, BEND7, BMAL1, BMPR1B, BTBD3, C1orf21, C22orf31, CABCOCO1, CACNA1D, CACNB2, CAPZA1, CASZ1, CCDC141, CCKBR, CCT6A, CD160, CDC25A, CDK17, CDKAL1, CELA2A, CENPP, CERS5, CLCN6, CMIP, CPEB4, CRB1, CSK, CTBP2, CYP27A1, CYP2C19, DBH, DENND2A, DENND2B, DGKH, DNAJB4, DNM3, DPEP1, EBF2, EIF4B, ENPEP, EPB41L2, ERBB4, EVA1C, FARP2, FBN2, FBXL19, FERMT2, FES, FGD5, FGF5, FOSL2, FOXC1, GABBR1, GDPD3, GLIS3, GPATCH2, GPR20, GRIFIN, GRM7, GTF2B, GTF2I, GUCY1A1, HFE, HIVEP3, HOXA3, HOXB8, HOXC4, HRCT1, HRH1, HSPA4, IGF1, IGFBP7, INPP5A, INSR, IRF5, IRF6, JAZF1, JPH2, KCNK3, KDF1, KDM4B, L2HGDH, LCORL, LMO1, LRCH1, LRP4, LSP1, LTBP2, MARK3, MAST4, MBNL2, MDM4, MECOM, MECR, MED8, MEF2A, MEIS1, MERTK, MINDY4, MKLN1, MLF1, MMP14, MRAS, MSRA, MTAP, MYEOV, NCOA7, NCOR2, NFATC2, NIBAN2, NOS3, NPNT, NRG4, NRXN1, NSD3, NT5C2, NUCB2, ODAD3, OPRM1, OR51E1, OR5B12, PCNX3, PDE1A, PDE5A, PDE8A, PDGFC, PDILT, PDP2, PHIP, PHTF2, PIAS1, PIEZO2, PIK3R3, PKD2L1, PKHD1, PLCB1, PLCE1, PLEKHG1, PLXNB2, POLD3, POLN, POM121C, PPL, PPM1E, PPP2R2D, PPP4R3B, PRDM16, PRDM6, PREX1, PRKAG1, PRKAG2, PRKD1, PRKD3, PTK2, PTPRD, RAD52, RAPSN, RBFOX1, RGS6, RNASEH2B, RTN4, SBNO1, SCN2A, SDCCAG8, SEMA4A, SENP2, SH2B3, SH3TC2, SKI, SLC39A8, SLC4A1AP, SLC8A1, SLCO3A1, SNX31, SORBS3, SOX6, SPR, SSPN, STARD6, STK38L, STN1, SVEP1, SWAP70, SYT1, SYT7, TASOR2, TBX2, TERT, TFAP2D, TFCP2L1, TGFB2, THADA, THSD7B, TM6SF1, TMEM107, TMEM108, TNS1, TOP3A, TRIP12, TSNARE1, UBE2D3, USP4, WDR7, WDR90, WNT3A, XPR1, YES1, ZAP70, ZBTB10, ZBTB38, ZC3HC1, ZFAND2A, ZFAT, ZMAT2, ZNF101, ZNF318, ZNF462, ZNF652, ZNF692, ZNF831, ZSCAN2
Column: 40246_2022_406_MOESM3_ESM.xlsx-ARM_HT_ST18_Replicate_Evangelou-Supplementary_Material_X_Summary_statistics_for_known_HT_GWS_signals_in_our_dataset

Paper: PMC9452874
